Paper: PMC4660050
Source: Rummagene, which extracts columns of genes from supplementary tables. Genes are given as human symbols even where the study used another organism, and not in the table's order.

Column: jhg201594a.nxml--Gene_region
Caption: with evidence for selection and associated with at least one AD have been reported (**Table 2**)  Autoimmune disease regions with the evidence for selection and implicated agents of selectionIL23RPTPN22TNFRSF18ARHGEF2SCAMP3FCGR2BTNFSF18TNFSF4CR1TLR5TET3-DGUOKIL18RAPIFIH1IL8RA, SLC11A1BTLAARHGAP31, CD80CD86LEKR1IL12AIL2, IL21PTGER4SLC22A5, IRF1TNIP1PTTG1ITPR3UHRF1BP1HLAPOPDC3IKZF1HIP1BLKABOVAV2KLF6CD5HEBP1VDRSH2B3, NAA25ITGAM- ITGAXCLEC16A, CIITANOD2IRF8NLRP1NSFTYK2SAE1FUT2TLR7-TLR8
Genes (38): NSF, IL12A, TNFSF18, CD5, VAV2, TYK2, BTLA, ITPR3, LEKR1, NOD2, IKZF1, NLRP1, BLTP3A, IFIH1, FCGR2B, BLK, IL23R, IL18RAP, VDR, PTPN22, SCAMP3, POPDC3, CR1, ARHGEF2, HIP1, PTGER4, TNIP1, TNFSF4, HEBP1, TNFRSF18, IRF8, FUT2, TLR5, CD86, SAE1, ABO, PTTG1, KLF6
